Paper: PMC6614288
Gene lists read by software from the paper's tables and supplementary files (Rummagene). Names were converted to human gene symbols, whatever the organism studied; row order is not kept.

Column: fvets-06-00214.nxml--Upstream_regulator
Caption: The top five upstream regulators at the different sampling time points are listed in **Table 4**  Top upstream regulators and P-value of overlap predicted activationD1TNFCgIFNGEGFCDX1D3CFTRPPARATLR4METD7MIR17HGINSTHRBEPAS1IGFBP7D8ERBB2AREGTGFB1EP400D14STAT3GLI2TP73
Genes (21): GLI2, CDX1, DIO3, TNF, TLR4, EP400, MET, IFNG, INS, UBA7, ERBB2, AREG, THRB, PPARA, EPAS1, EGF, TGFB1, TP73, CFTR, STAT3, IGFBP7
